Source: Rummagene, which extracts columns of genes from supplementary tables. Genes are given as human symbols even where the study used another organism, and not in the table's order.

Genes (5): CCR4 GATA3 CTLA4 CXCR3 FOXP3
Column: 41598_2024_75265_MOESM2_ESM.xlsx-Figure_2_F-Material; 41598_2024_75265_MOESM2_ESM.xlsx-Figure_2_F-Material_1; 41598_2024_75265_MOESM2_ESM.xlsx-Figure_6_G-Material; 41598_2024_75265_MOESM2_ESM.xlsx-Figure_6_G-Material_1

Genes (7): CXCL11 CXCL10 CCL22 CCL2 CXCL9 IL10 CCL5
Column: 41598_2024_75265_MOESM2_ESM.xlsx-Figure_3_C-Material

Genes (5): CXCL9 CXCL11 IL10 CXCL10 CCL22
Column: 41598_2024_75265_MOESM2_ESM.xlsx-Figure_4_B-Material; 41598_2024_75265_MOESM2_ESM.xlsx-Figure_4_B-Material_1; 41598_2024_75265_MOESM2_ESM.xlsx-Figure_4_C_D-Material; 41598_2024_75265_MOESM2_ESM.xlsx-Figure_5_C-Material; 41598_2024_75265_MOESM2_ESM.xlsx-Figure_5_C-Material_1; and 1 more

Genes (6): CXCL9 CCL18 CXCL10 CCL22 IL10 CXCL11
Column: 41598_2024_75265_MOESM2_ESM.xlsx-Figure_6_B-Material; 41598_2024_75265_MOESM2_ESM.xlsx-Figure_6_B-Material_1; 41598_2024_75265_MOESM2_ESM.xlsx-Figure_6_C-Material

Paper: PMC11484957
